Paper: PMC9700487
Gene lists read by software from the paper's tables and supplementary files (Rummagene). Names were converted to human gene symbols, whatever the organism studied; row order is not kept.

Column: v1.xml-Table_2-Receptor_name; v1.xml-Table_8-Receptor; v1.xml-Table_9-Receptor
Genes (5): ALDH3A1 JAK3 CASP3 PIMREG EGFR
